Source: Rummagene, which extracts columns of genes from supplementary tables. Genes are given as human symbols even where the study used another organism, and not in the table's order.

Genes (6): MMP3 MMP13 MMP2 MMP9 MMP8 GAPDH
Column: ar2307.nxml--Gene
Caption: volume. Each sample was analyzed in triplicate. PCR conditions were as follows: 94°C for **1**  Sequences of primers used to quantify gene expression by real-time PCRGAPDHMMP-1MMP-2MMP-3MMP-8MMP-9MMP-13

Paper: PMC2212570
